Paper: PMC6355829 (part 4 of 6)
Gene lists read by software from the paper's tables and supplementary files (Rummagene). Names were converted to human gene symbols, whatever the organism studied; row order is not kept.

Column: mmc5.xlsx-5_Gene_lists_single_comparisons-STO
Genes (600): KLHL21, PSMD4, ADRM1, RPL19, DRAP1, NSA2, GLG1, MAPRE1, RPS26, E4F1, SNRPD1, PAFAH1B2, RPLP1, CCT2, IMPDH2, CALB1, EEF1A1, PAIP1, BCLAF1, CAPN2, RPL5, ACIN1, RBM39, BMP4, MRPL28, LRRC59, SRSF3, RBM25, MYL6B, CCNA2, COX4I1, CCNB1, HARS1, UBA52, E2F4, CDC5L, NXF1, AAMP, NOP56, ANAPC5, SLC20A1, RPL41, CRKL, HSPD1, BCCIP, CCT5, TMEM259, IRF2BP2, NDUFV1, RAN, OGT, BCL2L2-PABPN1, CALR, NELFCD, COPS3, CLPTM1L, PXMP2, SAV1, MCMBP, MLF2, HNRNPDL, HNRNPK, ZPR1, KIF2C, PTBP1, POLR2B, RPL9, RHEB, PHB2, FIBP, PSMC4, NABP2, NOP53, FTSJ1, NAA50, SOD1, UBE2C, EIF5A, ADGRF1, SSRP1, CSNK1A1, USP14, RPL32, SMARCD3, NPM1, ALYREF, HRAS, ZNF3, KIF20A, SRRM2, CNBP, EIF3G, TAF1D, CDC6, TMEM147, MCM3, PES1, MAGOHB, VPS37B, CHMP2B, HMGN2, FBL, EIF4G1, CCNH, HSPA8, HNRNPA1, RPS15, YRDC, GTPBP4, WDR74, MGAT4B, TSR1, CTDNEP1, GNB2, CHTOP, MEST, METTL17, RPL4, STRAP, LTAP1, HYOU1, MRPL52, SF3A2, SRRM1, UBE2K, ARHGAP29, HERPUD1, RPS20, EWSR1, CNOT1, STT3A, DKK1, HNRNPU, TPX2, DNTTIP2, LTA4H, RPS12, KIF5B, MATR3, DNAJA1, UBE2T, SET, PA2G4, ARHGAP11A, ATP6V1G1, PFKL, GNAS, CCT7, HIF1A, PPP4C, ITPRID2, SRSF5, EEF1B2, EIF3E, ATP5MK, RABGGTB, SYNCRIP, NUMA1, MCM2, PSME3, ZC3H15, HDLBP, MET, PSMA4, MTG1, AUP1, SNRPB, KARS1, NOC2L, HNRNPM, EIF3H, FASN, CNIH1, RPS19, ATP2A2, YBX3, TNFAIP3, AKT1, VDAC2, COPB2, ZNF384, IPO4, TUBA1B, FXR1, DYNLL1, PRELID1, HSD17B10, COPS2, SLC38A2, PRC1, SREK1, GAPDH, G3BP1, PCNA, NUCLEOLIN, PSMD2, GNL3, RPL35, POLR2G, EMC9, DNAJB11, GID8, SSB, CYTH2, RHOT2, UBE2N, RPL31, TCP1, NOP16, RBMX, MKI67, FDFT1, SAP18, CNOT3, RPS3, MBNL1, RSL24D1, CLTC, CDC20, UBL5, UQCRB, MRPS2, HNRNPC, KRT8, TJP2, BAZ1B, MYBBP1A, CHORDC1, TES, GPRC5A, PGAM1, CYBA, MT1E, XBP1, PFN2, RPL13, TNFRSF21, HAX1, CIRBP, RPL7A, SRSF1, YWHAE, GFUS, ZWINT, JPT1, SF3A3, RPS16, SAR1A, TRIM28, EFNB2, CALM2, FKBP11, EIF3F, MORF4L1, LMNA, DMKN, SHMT2, EZR, RTN4, SERPINB5, NARS1, PPAN, SSR3, MZT1, RPL17, ALKBH2, ANLN, PTGES3, TARS1, C19orf53, CSNK1D, EIF4A3, ATP5F1C, RPLP0, MANF, SLC25A39, ATXN2L, RPL22L1, PUF60, RBM3, RPL30, DNAJC15, DNAJB6, NSUN5, SARAF, SF3B3, SNRNP70, INO80E, RPL18, RPS2, KLHL42, DDX3X, RPS15A, G3BP2, BUD31, BIRC5, CD46, NDUFS3, MRTO4, UBXN1, MISP, EIF3D, EIF1, SERBP1, CDK4, KLF5, PDCD6, EIF5, SMC3, CCNL1, KRT18, MCM7, MAT2B, PSMC1, ODC1, EIF3A, BAG1, PPP2CA, RSRC2, DHX9, RPL27A, NIP7, DDX5, HSPH1, JTB, PDIA3, RTRAF, EIF3I, IMP4, CAV2, DDX24, NUP153, NOL6, TIMM17A, PRRC1, F3, WDR1, RPL14, RAD21, UBE2R2, BZW1, NEK7, ACADVL, ZBTB35, USF2, SERP1, GNL2, ACTR3, MTA2, EMG1, EIF4A2, RPS9, U2AF2, GTF3A, FTH1, RPL37, HNRNPH1, HSP90AB1, STMN1, MLEC, CTCF, NDUFA10, PABPC1, CERS2, CAND1, YDJC, CAMLG, RGS2, SF1, TMEM106C, WAC, NSUN2, RPS27, RPS28, KPNA2, GSTK1, DDX21, LRR1, PSMC5, PLK1, RPL3, XPO1, DHX15, GRSF1, EXOSC8, ZYX, ATF4, HMGCR, DDX47, HNRNPF, MAT2A, ARHGDIA, TIPARP, DKC1, NAA15, TUBB4B, APEX1, PSMB4, MMADHC, SINHCAF, ATP6V0B, EIF4B, GUK1, RAB1A, DSG4, MCL1, BZW2, PRELID3B, THAP7, CFL1, ARF4, YME1L1, PSMA2, TRA2B, TSC22D1, SLC25A3, STARD7, U2AF1, MRPL51, HNRNPA2B1, PSMA7, PRKCSH, UBE2D3, LUC7L2, RRM2, NCAPD2, ILF2, PSME2, EEF2, RNF126, RPL13A, RPS21, KHSRP, EHF, RPL7L1, TOMM34, SRSF6, TPT1, RPS3A, RPS27A, NACA, TOR1AIP2, TRMT112, MRPS35, PSMC2, METAP2, DDX39A, ETF1, ARF1, VDAC3, ZNF24, C6orf62, CSRP1, HSPA9, TINAGL1, CCT6A, BTF3, MALSU1, NOP2, SRSF7, PSMD7, PYCR1, NUP62, RPS11, RPN1, RAD23A, ARL6IP4, STOML2, EIF4A1, ABHD17A, SNRNP200, FUS, MRM2, NDUFS7, SDF2L1, PNP, CDK5RAP3, CD151, RSRP1, DDX55, FOSL1, MRPS30, ATP5MJ, PXN, YLPM1, PABPC4, COX16, SNRPB2, RPL10A, CACYBP, PAGR1, HSPA5, ACTB, CANX, KRR1, HMGN1, H3-3B, CASP2, CCT4, ANXA1, CD55, NDUFV3, PRMT5, MDH2, ALPP, SELENOS, OLA1, EIF3M, TSFM, ANXA2, HSP90B1, UPP1, AP1G2, LMO7, RPL37A, TMED9, PTP4A2, PTMA, PPIA, BRIX1, EIF6, CDC37, KPNB1, IFRD2, ZNF593, RSL1D1, EPCAM, COMMD4, SLK, HDAC1, PPIF, RPL10, CSDE1, CARS2, NOLC1, ILF3, FIS1, ATP5F1B, EIF3B, LBR, RPL12, AK2, UBE2I, DDX56, RBM26, PTTG1, RANBP1, ACTL6A, TM9SF3, TM4SF1, MRPL20, CDC42SE1, DNAJA2, NUP58, PLK2, TCERG1, EIF4G2, ENC1, WBP11, CKB, CDK16, TOP2A, TAF1C, ACTG1, DCBLD2, SUPT5H, RPL24, HNRNPH3, CALM3, EPHA2, CYCS, SNW1, MRPS11, STEAP1, HDGF, XPNPEP1, CDK10, VCP, UQCRQ, CLK3, FBXO7, SLC3A2, RPS4X, ATP6V1D, RAF1, COASY, PRPF8, FBXO5, RBM8A, SRPRA, CKAP2, DDX23, CDH1, RACK1, CLK1, SRRT, GSPT1, SRP14, RPL28, MARCHF6

Column: mmc5.xlsx-5_Gene_lists_single_comparisons-MesoII_and_STO_common; mmc5.xlsx-6_gProf_moder_common-Unnamed_2
Genes (411): RGS2, RPL12, HIF1A, PSMD7, HNRNPH3, SERBP1, PRPF8, EIF4G1, DDX47, SF3B3, NDUFA10, MRPS2, AKT1, RPS2, RPL5, AUP1, RPL24, CNOT3, SF1, PSMC2, UQCRQ, KIF20A, DDX5, FOSL1, NACA, RAN, MYL6B, ZYX, VDAC2, HNRNPK, CACYBP, RPL19, IMP4, C6orf62, MRPS11, G3BP2, SNRPB, RPS3, APEX1, CSNK1A1, FTH1, PPP2CA, USF2, GSTK1, PSMB4, ACTR3, RPL4, CDC20, MTA2, VDAC3, RPL14, TAF1C, RPS4X, RPLP1, UBE2K, PABPC1, CD151, PPIA, PXMP2, RPS12, NUCLEOLIN, ANXA1, GUK1, HSPA5, EIF3H, PTMA, CCT5, SERP1, RBM39, RSRP1, NUP62, COX4I1, PSME3, CCT6A, SRPRA, FIBP, RPL37A, PGAM1, NELFCD, RPL35, ARF1, NSUN2, RTRAF, HAX1, UBE2T, SSB, PHB2, PRRC1, PAIP1, WDR74, XPO1, MMADHC, TRA2B, EIF6, MDH2, SREK1, EXOSC8, NARS1, PLK1, CHORDC1, ETF1, CRKL, METTL17, STOML2, CLK3, LRR1, PLK2, GNL3, ANLN, YBX3, LTA4H, MRPL51, AAMP, PPIF, NIP7, EIF3A, SRRM2, EMG1, MT1E, CLPTM1L, ATP6V0B, ATF4, IMPDH2, CDC42SE1, RPL31, ODC1, PSMD4, MRPL52, BTF3, RPL18, PPP4C, RPS28, EEF1A1, DNAJB11, HSPA8, ABHD17A, PDCD6, CCT2, GNB2, ATP5F1C, GNAS, EIF4G2, RPS11, RPS3A, STT3A, RANBP1, RPL7A, ACIN1, EIF3D, RPS27, HMGN1, GAPDH, PRELID1, MCM7, YWHAE, SRRT, SELENOS, EIF3B, DKC1, RPS27A, SLC20A1, IFRD2, RPL27A, CCT7, CCNL1, TMED9, NPM1, CSNK1D, RPS16, WBP11, DYNLL1, DDX24, ILF2, RPS9, ADRM1, WDR1, RPS20, TOP2A, MLF2, RAB1A, RPS26, KLHL21, NOL6, EPHA2, MCL1, RSRC2, ANAPC5, TAF1D, NUP153, LRRC59, RPL32, RAD21, CCNB1, EIF3F, CNOT1, UBE2N, FXR1, ARHGAP11A, UBE2R2, RPL7L1, ATP2A2, HNRNPH1, TSR1, EIF1, CDK16, HSP90B1, COPS2, RSL24D1, HMGN2, DDX23, MYBBP1A, PTTG1, RNF126, CALM3, SNW1, KPNA2, MORF4L1, HNRNPA1, UBE2D3, CERS2, SLC3A2, KRT18, CDK5RAP3, UQCRB, NOP53, H3-3B, SAV1, WAC, HNRNPU, SRSF7, HDLBP, HDGF, MCMBP, SNRPD1, PSMC1, ATXN2L, EIF5A, CCT4, PXN, MCM2, U2AF1, RPS15A, TMEM147, EIF4B, KPNB1, G3BP1, NDUFS3, CDC37, NOP56, MALSU1, SRSF1, SYNCRIP, EIF3M, CAPN2, ZWINT, HNRNPDL, PRC1, TMEM259, HNRNPC, SAR1A, SLC38A2, ARL6IP4, PSMA4, TM4SF1, GTPBP4, YRDC, TARS1, HNRNPF, POLR2B, RPL28, RPL17, TJP2, SMC3, PRKCSH, RPL30, PSMA7, MRTO4, CCNA2, GID8, NOP2, VCP, MGAT4B, UBE2C, CD46, RPL13, TIPARP, DDX21, AK2, RPLP0, MATR3, ACTG1, SF3A2, NOLC1, NOC2L, KIF5B, DDX39A, ZPR1, NXF1, SSRP1, SRSF6, RACK1, SRSF5, DNAJA1, HSPA9, MAT2A, E4F1, DHX9, MTG1, SRP14, SSR3, RPL41, TRMT112, E2F4, TNFAIP3, ACTB, FBL, MRPS30, DDX3X, NDUFV3, RPL3, EWSR1, CHTOP, PSMC5, RHOT2, HSPD1, RPL10A, PABPC4, EIF3E, RHEB, CNBP, BCLAF1, MRPL28, USP14, SLC25A3, KRT8, MRPL20, GPRC5A, CLK1, TCP1, DNAJB6, UBXN1, RPS15, RBM25, PA2G4, DRAP1, GSPT1, GNL2, RPL13A, EIF3G, RPL10, RBMX, PTGES3, CIRBP, PTP4A2, ZNF24, PTBP1, RPS21, RBM3, SHMT2, MBNL1, RABGGTB, ACADVL, HSP90AB1, RPL9, PNP, CKAP2, SRSF3, NDUFS7, GRSF1, EIF4A3, RPS19, CTDNEP1, CSRP1, TIMM17A, TM9SF3, DDX56, UBA52, LMNA, SOD1, EIF5, UPP1, EEF1B2, TPT1, HYOU1, CD55, ILF3, EIF4A2, BCL2L2-PABPN1, RBM8A, RAD23A, CFL1, SET, DNTTIP2, NDUFV1, ALYREF, JTB, BRIX1, EIF4A1, GFUS, PSMD2, MCM3, FDFT1, RTN4, TUBA1B, HNRNPM, NOP16, THAP7, TRIM28, CYTH2, PSMC4, RPL37

Column: mmc5.xlsx-5_Gene_lists_single_comparisons-MesoII_only
Genes (322): XRN2, TNFRSF10B, NAMPT, SMARCC2, RND3, SNU13, NFKBIA, TGOLN2, ARHGAP5, NUAK2, EIF4E2, RBBP7, PSMD14, EEF1D, ENAH, EFHD2, NFE2L3, PSMD12, NIFK, ID3, HMG20B, TIMM23, OSGEP, DDX17, PATL1, PAWR, BIRC2, CPSF7, MSANTD3, RBM17, ELOB, API5, UBE2G2, PRPF3, RLIG1, PNISR, IVNS1ABP, CEBPZ, PCGF3, PPP2R2A, CCN1, SPINT2, BANF1, NRBP1, QTRT1, UAP1, UBE2Q1, THBS1, ZNF207, ERRFI1, NME1, POM121C, GRAMD1B, SF3B6, FAM3C, NTMT1, KRT7, BUD23, SBNO2, FXR2, PFDN2, EIF2B4, RPS27L, FBXW5, FKBP10, MLX, PRCC, NOB1, ANKRD1, MFF, FLII, CDK1, MED15, MRPS22, GTF2F1, PFKFB3, SRSF2, WIPF2, IPO7, WDR43, PFDN1, RPS6, NOM1, PHF5A, B2M, AP3D1, TGFBI, TJAP1, MTX1, ATP1B3, NOL11, ADM, CTPS1, PLAU, NBPF15, EGLN1, LENG8, ERP29, BAP1, SOCS2, RNF7, BHLHE40, CXCL8, RAB34, EXOSC2, NDUFV2, MAF1, NR4A1, DUSP5, PAF1, NUDT21, RPL21, PDCD10, SLC25A11, PELP1, TUFT1, RPS14, LRPPRC, CDK2, SMAD5, PIP5K1A, BCKDK, KIF23, DDX42, USP10, LARP1, DPF2, NMD3, LTBR, AURKA, PTP4A1, ESYT1, SNX17, VAPA, DCTN1, IDH3B, SOD2, ILK, EDC4, FANCG, RRP12, MYL6, GNA12, LDHB, UHRF1, RPL35A, PSMD11, EMD, PPIB, H2AZ1, TECR, ASPH, YAP1, BYSL, SIK1, GTPBP2, SAP30BP, DDX3Y, CCNK, FLNC, CHMP2A, THRAP3, PRPF4, RFWD3, NUFIP2, TOP1, KRTCAP2, FBXO9, ZFAND5, SON, POLR2I, SNRPG, KAT2A, GPX4, NONO, CREBZF, ANKRD13D, DCAF13, CNN2, SUGP2, RPL26, PCBP2, BMI1, MAP2K3, PAK1IP1, FTSJ3, SPAG5, AURKB, GRINA, HGS, SUPT7L, AZIN1, PPRC1, MPDU1, NSD1, HECTD1, CBR1, VIM, PWP2, USP8, G2E3, DMAC2, PTPA, TP53BP2, NUP155, RPS25, BUB3, UFD1, POLE3, CFAP20, DDX41, ECI2, SLC35F2, TMX2, MRPL15, BLTP2, AP3M1, PSMA6, LY6K, ANKRD13A, RUVBL2, SLC2A1, PUM2, CDCA8, BAZ1A, CSNK2A2, PNN, SHC1, PKM, KPNA4, FKBP2, S100A13, MRPS18A, ALDOA, CHMP1A, DCAF7, NFKB2, CREB3, MAK16, EIF1AX, NCOA4, STRN3, CENPT, PSMC3IP, ARHGEF2, DDIT3, SLAIN2, IST1, YTHDF2, POLR1E, RFK, HNRNPL, ETS2, JMJD6, COPS5, ABCE1, SERF2, FLNB, TRIP10, WDR75, RPS7, BCL9L, PSMD8, PGAM5, ANXA5, POLR1C, C1QBP, MTCH1, CLPP, SMARCE1, B4GALT5, POLR2C, DCXR, UNC119, RNF181, UGCG, SPATA20, SMG5, RPS4Y1, MRPL55, TACC3, PFDN5, PRPF19, KIF22, NOSIP, AMOTL2, GPS2, SLC35B1, ZFAND1, PSMC6, LAMB3, GPS1, IFRD1, ABL1, TXNRD1, STRN4, NAA40, ELAC2, PTGES2, UBE2J1, SMURF2, CWC15, BICD2, CUTC, PCSK7, PITPNB, WDR82, BRMS1, ZBED11, UCHL1, OSER1, AKR1B1, MEF2D, GPATCH4, EXOSC9, MYG1, CHEK1, RPAIN, SPTAN1, SS18, KDELR2, TNFAIP2

Column: mmc5.xlsx-5_Gene_lists_single_comparisons-STO_only
Genes (188): BAZ1B, TOMM34, TPX2, HDAC1, SAP18, U2AF2, PAFAH1B2, SERPINB5, PFKL, ATP5MJ, ARHGDIA, CCNH, EHF, ANXA2, TINAGL1, SINHCAF, MISP, HRAS, PPAN, CNIH1, ATP5MK, DMKN, SARAF, MAGOHB, BZW2, RRM2, ATP5F1B, NUMA1, EEF2, ADGRF1, KLHL42, YDJC, EPCAM, ALKBH2, METAP2, CTCF, POLR2G, PRELID3B, CDC5L, SNRPB2, UBE2I, BMP4, ARHGAP29, RAF1, OGT, CDH1, XPNPEP1, JPT1, ZBTB35, ZC3H15, CANX, DKK1, HNRNPA2B1, YLPM1, ATP6V1G1, PDIA3, LTAP1, CSDE1, MET, MZT1, FKBP11, ACTL6A, KIF2C, RBM26, SF3A3, EIF3I, KLF5, MAPRE1, PRMT5, COASY, SLC25A39, PYCR1, PSMA2, CALR, KRR1, TOR1AIP2, SUPT5H, CAND1, PES1, BCCIP, PUF60, TMEM106C, OLA1, HSD17B10, DCBLD2, STRAP, IRF2BP2, BAG1, STMN1, MKI67, ENC1, RPL22L1, FTSJ1, MANF, CHMP2B, ITPRID2, GTF3A, PFN2, FIS1, STARD7, ZNF3, DNAJC15, CDK10, YME1L1, NSUN5, XBP1, MAT2B, SNRNP70, EMC9, SDF2L1, NEK7, RPN1, TES, MRPS35, PSME2, DNAJA2, EFNB2, DDX55, CYCS, CLTC, COPB2, SNRNP200, LMO7, MLEC, KARS1, ZNF384, MRM2, EZR, AP1G2, ALPP, FASN, CDK4, TSFM, TUBB4B, NCAPD2, NAA50, SMARCD3, GLG1, MEST, IPO4, NABP2, RSL1D1, CAV2, INO80E, LUC7L2, C19orf53, CALB1, HMGCR, FBXO7, NSA2, TSC22D1, F3, FUS, SLK, PCNA, HERPUD1, BIRC5, UBL5, BZW1, CDC6, DSG4, ARF4, PAGR1, STEAP1, CARS2, TNFRSF21, COPS3, HARS1, TCERG1, LBR, KHSRP, CASP2, SRRM1, DHX15, NAA15, HSPH1, CKB, CALM2, NUP58, CAMLG, ZNF593, COX16, FBXO5, BUD31, ATP6V1D, VPS37B, CYBA, COMMD4

Column: mmc5.xlsx-6_gProf_moder_common-Unnamed_3
Genes (401): RPS3A, ATP6V0B, RPL30, ATF4, RBM25, SRSF1, CIRBP, RHEB, ADRM1, UBE2R2, KRT18, COX4I1, SRSF6, SLC38A2, CSRP1, HSPA9, PHB2, PSMC2, TRIM28, PTTG1, VDAC3, LTA4H, NACA, RPL27A, HNRNPA1, NELFCD, GRSF1, EIF3H, RPLP1, PPIF, XPO1, DRAP1, GAPDH, RPL24, UBXN1, PRRC1, DDX5, RAD21, MCL1, EIF4A2, RSRP1, ANLN, KPNA2, PPP4C, IFRD2, UBE2T, DDX23, CLK1, NIP7, SLC3A2, SF3A2, EIF4A1, TBXT, SRP14, KPNB1, HNRNPDL, MRPS2, HSP90AB1, KRT8, THAP7, NXF1, SLC25A3, MYBBP1A, TNFAIP3, FIBP, TRA2B, TMEM259, RPS28, FOSL1, CD151, PSMA4, APEX1, HSPA8, MGAT4B, JTB, FDFT1, GNL2, EWSR1, PLK1, ACTR3, RPS16, SF1, USF2, TIPARP, PSMC4, BCLAF1, TAF1D, HYOU1, UQCRB, CNOT1, VDAC2, SF3B3, SYNCRIP, ETF1, MTA2, ATXN2L, PNP, GFUS, PDCD6, RTN4, SAV1, RBMX, TMED9, SRSF7, RBM39, MTG1, CHTOP, LRR1, MRPS11, EIF4B, CCNA2, RPL28, MRTO4, TM9SF3, PXMP2, ACTB, ILF2, CDC42SE1, DYNLL1, HNRNPH1, BCL2L2-PABPN1, RPS20, ANAPC5, SHMT2, DDX47, RPS21, HAX1, RSRC2, CCT7, CDK16, NOL6, EIF5, EIF3D, RPL13, SNW1, STOML2, PRPF8, NOP16, PSMD2, NOLC1, HNRNPH3, UBA52, GNB2, CFL1, ABHD17A, G3BP2, DDX21, ZNF24, RGS2, RAB1A, CRKL, ACTG1, DHX9, PABPC1, MRPS30, YWHAE, CCT4, RPS2, ODC1, PRELID1, LMNA, PSME3, RPS9, RPLP0, RTRAF, SERBP1, EIF3E, NDUFV1, DNTTIP2, RPL19, CERS2, ARF1, NOP56, MCM3, EIF3F, CNBP, GNL3, RAN, HIF1A, PPIA, AK2, FXR1, RPS27A, DNAJA1, PABPC4, ANXA1, VCP, RPS12, IMPDH2, BTF3, NUCLEOLIN, HNRNPC, MCM7, RPS4X, CDC37, SET, MDH2, NOP2, TIMM17A, EIF3M, EIF3G, NARS1, SREK1, SRRT, U2AF1, SSR3, SOD1, RPL9, PPP2CA, CKAP2, RPL18, RPS26, DDX24, RPL37A, RHOT2, EEF1B2, TUBA1B, CD55, PSMD4, DDX3X, NUP62, SERP1, GUK1, EIF4A3, DKC1, RPL41, MCMBP, TSR1, EMG1, RPL32, CD46, HMGN2, METTL17, EPHA2, RPL13A, MT1E, EXOSC8, NOC2L, E2F4, RPL4, GTPBP4, SLC20A1, RPL3, MORF4L1, G3BP1, PSMC5, PTBP1, EIF3B, NDUFS7, EEF1A1, PAIP1, RBM8A, AAMP, IMP4, MRPL52, RPL10A, TAF1C, PGAM1, ACADVL, GID8, TMEM147, NDUFV3, ARL6IP4, GPRC5A, CSNK1A1, HSPD1, TCP1, HMGN1, ILF3, FBL, WDR74, COPS2, PSMB4, ALYREF, RPL7A, CYTH2, UQCRQ, SRSF3, TRMT112, MCM2, GNAS, RPS3, EIF1, PSMA7, E4F1, CCNL1, RNF126, DNAJB6, SRRM2, ZYX, MATR3, UBE2N, NSUN2, HNRNPF, GSPT1, CHORDC1, NDUFA10, CDC20, RPL10, MYL6B, HNRNPM, RAD23A, WAC, HNRNPU, NUP153, RPS15, HDGF, PRC1, LRRC59, PRKCSH, HSP90B1, RANBP1, STT3A, PTP4A2, YBX3, RPL7L1, MLF2, CLPTM1L, NDUFS3, RPS11, MRPL28, PSMD7, USP14, TPT1, SMC3, HNRNPK, CCT5, SNRPB, TM4SF1, RPL35, MAT2A, RPL37, CDK5RAP3, TOP2A, CACYBP, RPL17, KLHL21, KIF20A, ACIN1, PTMA, YRDC, CLK3, AKT1, EIF6, HDLBP, TARS1, CCT2, RPL5, RPS15A, RPL14, BRIX1, WBP11, PTGES3, CNOT3, MRPL51, RSL24D1, ZWINT, SNRPD1, DDX39A, PA2G4, UBE2D3, SSRP1, ARHGAP11A, GSTK1, RPL12, PLK2, DNAJB11, RPL31, CSNK1D, MRPL20, ATP2A2, UBE2C, SAR1A, RABGGTB, UPP1, PXN, EIF4G2, RBM3, SSB, MMADHC, POLR2B, AUP1, SRSF5, KIF5B, PSMC1, EIF5A, RPS19, MALSU1, CCT6A, CTDNEP1, CCNB1, UBE2K, WDR1, MBNL1, CAPN2, FTH1, NPM1, DDX56, EIF4G1, HSPA5, EIF3A

Column: mmc5.xlsx-7_single_VS_replicate_dataset-Intersection_of_gene_lists_in_Tab_2_and_Tab_5_Column_E
Genes (408): SRSF6, KLHL21, GFUS, MTA2, UBE2R2, DNAJB6, RBM39, DDX23, SLC38A2, PAIP1, RPS20, SF3B3, RPL10, RPS11, TMED9, NOP2, KPNB1, AUP1, ATP5F1C, CDC37, MDH2, ACADVL, CYTH2, EIF3E, NDUFS7, RPL3, HIF1A, CNOT3, PRKCSH, RPS16, PSMC4, HNRNPK, DNAJB11, IMP4, NACA, SLC20A1, EIF1, RPLP1, ZYX, UBE2K, RABGGTB, CCNB1, TM9SF3, U2AF1, ARF1, CAPN2, SF1, AK2, LMNA, CRKL, ATP2A2, HDLBP, RTN4, SRSF3, RPL13, CCT4, PSMD7, RGS2, MMADHC, RPS12, CD46, FDFT1, SMC3, PTMA, UPP1, RBM3, SSR3, RPS4X, RPL13A, CCT5, UBXN1, HMGN2, RPL7A, SSB, CFL1, EIF4A3, RANBP1, CLPTM1L, PTBP1, HSP90B1, EIF6, MCM7, TIMM17A, RAB1A, E4F1, LRRC59, DRAP1, MAT2A, CCT2, MRPS11, G3BP1, CDC20, SRSF1, MRPS30, MALSU1, PRRC1, ADRM1, PPIF, STOML2, UBA52, SRSF7, PTGES3, RSRP1, DHX9, METTL17, FTH1, DYNLL1, MCL1, EIF4B, TPT1, ARHGAP11A, RPS3, NSUN2, ANLN, SRRM2, UBE2N, UBE2D3, CDK5RAP3, SLC3A2, EWSR1, HAX1, GNB2, NOP53, PLK1, RPS27, UQCRB, NXF1, UQCRQ, RPL30, DDX5, CDK16, USP14, NUCLEOLIN, PLK2, H3-3B, SERP1, CD55, HNRNPF, RBM25, EIF4G1, EIF3H, SNRPD1, PHB2, NOC2L, RPS15A, SET, PSMC5, RPS26, CNBP, BCL2L2-PABPN1, SYNCRIP, TMEM259, ZPR1, RPL18, USF2, GTPBP4, PRPF8, YBX3, DDX39A, SELENOS, DDX56, SHMT2, PSMA4, TCP1, PSMD2, CHORDC1, CKAP2, DDX24, RPL10A, MRPS2, BCLAF1, MCMBP, SNRPB, RPL12, RPL24, RBM8A, EXOSC8, MYBBP1A, HDGF, NDUFA10, TOP2A, GSPT1, RPL35, TUBA1B, LRR1, CCT7, RPS21, MATR3, RPL37A, CACYBP, CLK3, MRTO4, XPO1, RTRAF, NUP62, HNRNPA1, PSMC2, ODC1, APEX1, TSR1, CERS2, EIF3M, AKT1, ACTG1, COPS2, ARL6IP4, EIF3B, RPL28, YRDC, CTDNEP1, RPL9, RHEB, MCM3, NIP7, EIF3A, PXMP2, RPS3A, TNFAIP3, GUK1, DNTTIP2, GID8, PGAM1, HSPA8, GAPDH, SAR1A, CD151, HNRNPC, CLK1, SOD1, GRSF1, ZWINT, JTB, NUP153, TIPARP, SRPRA, KIF20A, ATF4, BTF3, ANAPC5, CCT6A, MRPL28, TJP2, IMPDH2, TM4SF1, EPHA2, PPP4C, HSPA5, WDR1, ZNF24, RPL37, CSNK1A1, ATP6V0B, YWHAE, HYOU1, ACIN1, HNRNPDL, TAF1D, IFRD2, ETF1, CIRBP, PSME3, KRT18, MRPL51, NOL6, CALM3, MYL6B, EIF4A2, CNOT1, SF3A2, NDUFS3, EIF5A, MLF2, TRMT112, PXN, FOSL1, EIF3G, MRPL20, SLC25A3, ALYREF, PSMA7, CCNA2, HSP90AB1, TARS1, PTTG1, SREK1, EMG1, GNL3, SSRP1, DDX21, RPL31, RSL24D1, DNAJA1, HSPA9, RAD21, COX4I1, HMGN1, ANXA1, MORF4L1, PNP, TRIM28, HNRNPU, MBNL1, VCP, DKC1, HNRNPH1, RPL4, ABHD17A, GNAS, PTP4A2, EIF5, ILF3, KIF5B, WDR74, NDUFV3, SRSF5, FBL, RSRC2, UBE2C, UBE2T, PSMD4, CCNL1, RPL41, RBMX, WAC, THAP7, NOP56, MGAT4B, RAD23A, POLR2B, TRA2B, RPS9, RPL14, FXR1, CSRP1, HNRNPM, NOLC1, EIF3D, PSMC1, SERBP1, CHTOP, EIF3F, DDX3X, RACK1, RPS27A, RPL17, HSPD1, RPL7L1, RPS2, MTG1, EEF1A1, KPNA2, C6orf62, RPL5, EIF4A1, NELFCD, RPS15, FIBP, VDAC2, NARS1, DDX47, PPP2CA, NPM1, NOP16, ILF2, RPL27A, SAV1, G3BP2, ACTB, GSTK1, RPLP0, BRIX1, PA2G4, KRT8, RHOT2, SRP14, SRRT, RAN, RPS19, PRELID1, EIF4G2, WBP11, MRPL52, MCM2, PSMB4, AAMP, PABPC1, ATXN2L, RNF126, ACTR3, E2F4, TMEM147, HNRNPH3, RPS28, SNW1, PRC1, CSNK1D, EEF1B2, LTA4H, GNL2, VDAC3, STT3A, PPIA, PDCD6, GPRC5A, CDC42SE1, TAF1C, MT1E, PABPC4

Column: mmc5.xlsx-8_gProf_All_MesoII_STO_total-Unnamed_2
Genes (922): ALDOA, IPO4, SHMT2, H3-3B, RPAIN, STOML2, TNFRSF21, TUBB4B, CDK16, TNFAIP3, UBE2D3, MKI67, NOSIP, CAND1, DCBLD2, LTAP1, MALSU1, NOP2, EDC4, DDIT3, PSMA4, MRPL52, UFD1, DDX41, MCM3, GPS2, SAP18, ATP5F1B, BAP1, BIRC2, SLAIN2, ABHD17A, KLHL42, ESYT1, CTPS1, RPLP0, EIF3A, AUP1, MRPL28, BZW1, EFHD2, MEF2D, JPT1, UBE2N, HNRNPM, HNRNPDL, HNRNPU, MRPS22, PYCR1, HMGCR, BANF1, PPP2CA, CSNK2A2, SIK1, NIFK, ZNF207, EIF3M, FTSJ1, MORF4L1, AAMP, SF3A3, PAIP1, RPL24, API5, UBA52, DRAP1, SELENOS, ANXA5, PA2G4, NUP58, RABGGTB, RNF7, GUK1, ID3, CALM2, HNRNPF, SRRM1, C1QBP, G2E3, ASPH, RPS6, ZWINT, SRSF5, ALKBH2, NR4A1, SMARCD3, TPX2, GPS1, CHMP2A, LTBR, NSUN5, NOLC1, MTCH1, NOL6, DDX3X, RHOT2, SRRT, RPL14, ZC3H15, ABL1, ZBED11, SLK, B2M, MCL1, PTMA, SNRNP200, TECR, RPL10, PFDN5, MRTO4, MYL6B, GTF2F1, GPX4, RPS19, FLNC, BRIX1, PDIA3, BYSL, TOR1AIP2, PGAM1, RPL10A, MAPRE1, PSME2, RPL5, ALPP, DDX17, MMADHC, G3BP2, POLR2G, COPS3, ELAC2, GNAS, RSL1D1, CFAP20, EIF3I, ARHGAP11A, SRSF6, GTPBP4, HMG20B, CALR, DCAF7, CAPN2, PGAM5, MAF1, BMP4, KIF23, NCOA4, HERPUD1, TMEM259, TINAGL1, RAB34, TSR1, TNFRSF10B, PTTG1, PFDN2, IMP4, CHEK1, HSPA5, SNU13, RPL18, EEF1A1, ENAH, HSPA9, ANKRD13A, APEX1, KIF22, PTGES3, WDR1, RPL13A, EXOSC9, MZT1, NOC2L, RSRP1, EIF4A3, CSRP1, CDC42SE1, KPNB1, SNW1, UGCG, TIPARP, PCSK7, ANXA1, KRTCAP2, ALYREF, DNAJB11, NDUFV2, TRIM28, RPL13, RAD21, NRBP1, NTMT1, FLNB, SLC2A1, ACIN1, SNRPD1, BRMS1, SLC25A11, RPL9, FDFT1, PUM2, NFKB2, MAGOHB, SNX17, WBP11, CAMLG, FTSJ3, PRC1, BCL2L2-PABPN1, TP53BP2, PIP5K1A, SF3B6, MGAT4B, DDX42, LENG8, DHX9, CCNH, HSPA8, ETF1, EXOSC2, GTPBP2, MRM2, CPSF7, MRPS2, ADM, CASP2, FOSL1, TRMT112, ANLN, ODC1, PCGF3, MATR3, TMEM106C, USP14, EIF4A2, PABPC4, TCERG1, NXF1, KPNA2, AMOTL2, CCT7, RND3, COASY, MRPS11, PSMD8, MRPS30, RBM25, MLEC, FUS, WIPF2, DNAJA2, NSA2, NDUFS3, DDX23, SRPRA, SREK1, TIMM17A, STARD7, PSMD11, SF1, CNOT3, MRPL51, ZPR1, LRPPRC, PRPF19, EIF4G1, JTB, YDJC, MAT2B, BUB3, BCKDK, INO80E, DDX56, TXNRD1, RPS26, RAF1, CCT6A, SRSF2, PES1, CWC15, UBE2I, NFE2L3, HNRNPK, PRELID1, SMC3, PKM, CKB, NFKBIA, CNN2, UNC119, YME1L1, LTA4H, BLTP2, HNRNPH3, MED15, ZNF24, PSMD14, TSC22D1, BHLHE40, PRKCSH, UBE2J1, COPB2, RPL12, CDC20, KPNA4, GPATCH4, EMG1, IDH3B, RGS2, GNL2, CEBPZ, SLC35B1, RPL35, MANF, IFRD2, MDH2, CAV2, CENPT, RPL32, SUPT5H, PITPNB, CREBZF, COPS5, LMO7, RACK1, SYNCRIP, UBE2C, RPL31, UCHL1, KIF5B, XPO1, FAM3C, RBM26, MRPL15, HSPH1, MAP2K3, CTDNEP1, RPS4X, EIF4B, PRCC, TMEM147, RPS11, C19orf53, CNOT1, H2AZ1, E2F4, CXCL8, RPS28, SNRPB2, RPN1, ATP1B3, RBM17, YWHAE, FIS1, PRPF4, OSER1, VIM, CDH1, NARS1, WDR43, PAGR1, JMJD6, SLC35F2, NOL11, EWSR1, ARF1, LY6K, NPM1, PPP4C, HRAS, G3BP1, ATP2A2, PAFAH1B2, CKAP2, RPL30, OSGEP, TRA2B, RAN, EIF2B4, METTL17, RPL27A, PRPF3, CCNK, PDCD6, SSB, METAP2, SLC3A2, LMNA, SRRM2, ETS2, CDC6, DUSP5, RPL4, KRT8, NBPF15, WDR75, ABCE1, UAP1, SRP14, SNRPB, MCM7, BCLAF1, PCNA, ACTL6A, SLC25A39, RPS21, ANKRD1, ILF2, RPL7A, FBXO9, MYG1, QTRT1, CNBP, RTRAF, PFN2, TOP1, ATP6V0B, PTGES2, ERP29, KRT7, XRN2, BMI1, MRPL20, HNRNPL, CHMP2B, ZNF593, MISP, MCMBP, HSP90AB1, ARF4, IRF2BP2, PSME3, NOP53, RPS2, POLR2B, DCAF13, UBXN1, FKBP11, SOD1, CUTC, LRR1, NELFCD, MFF, RBM8A, U2AF2, NOP56, ATP5MK, FLII, PHB2, EIF5, SINHCAF, TSFM, DMAC2, PXN, PTP4A1, GRAMD1B, CCNB1, EIF4G2, SAV1, C6orf62, DDX5, STEAP1, RAB1A, RNF126, PNISR, KARS1, NACA, ECI2, CARS2, RHEB, ACTB, HECTD1, RPS9, UBE2T, IVNS1ABP, RPLP1, GNA12, CCT4, CLK1, LUC7L2, PRPF8, PNP, CD46, PHF5A, SET, TGOLN2, HYOU1, HSPD1, ATP6V1G1, RPS27A, GRSF1, DKC1, COPS2, EMD, RBM39, ITPRID2, EIF4A1, NOP16, PRELID3B, ZFAND5, PSMD7, ARL6IP4, PAK1IP1, GNL3, UHRF1, WAC, NUP155, HMGN2, KIF2C, BCL9L, NAMPT, ATF4, RPL37, EIF5A, PELP1, MYL6, SARAF, CHORDC1, FANCG, CTCF, NSD1, CD151, FXR2, PLK1, DDX55, PPIB, SOCS2, ZFAND1, ILF3, DYNLL1, TPT1, RPL28, EIF4E2, EIF1AX, RPS7, FBXO5, CD55, STRN3, SPTAN1, PFKFB3, TES, TM4SF1, NAA15, DDX47, RSRC2, PTPA, OLA1, ARHGAP5, GAPDH, RLIG1, RPS25, SPATA20, VDAC2, BCCIP, RBMX, PCBP2, LBR, STMN1, NAA50, FIBP, RPL19, KAT2A, MEST, CACYBP, PPIF, SS18, CHTOP, STRN4, PSMD2, NUFIP2, TM9SF3, LDHB, DPF2, NOB1, U2AF1, NSUN2, PRRC1, SLC20A1, KIF20A, POLE3, MLX, CDK2, PFDN1, ACTR3, GTF3A, SMARCC2, LAMB3, STRAP, CCT2, SLC25A3, RPS3, PSMC6, GLG1, UBE2K, SPAG5, TACC3, ARHGEF2, PSMA6, CSDE1, CCNL1, B4GALT5, YAP1, RPS3A, MARCHF6, RPS27, NCAPD2, NUP62, EIF3E, BIRC5, EXOSC8, HNRNPA2B1, KLHL21, RFK, VCP, MAT2A, MPDU1, NDUFA10, HNRNPA1, CYTH2, MTX1, NUCLEOLIN, DDX24, RPL17, NDUFV1, DDX3Y, EHF, PDCD10, IMPDH2, EFNB2, CLK3, F3, CBR1, ARHGAP29, UBL5, MT1E, TMX2, THAP7, PRMT5, NUMA1, EGLN1, SERPINB5, WDR82, AZIN1, HAX1, POLR2C, DMKN, HMGN1, CDK5RAP3, PXMP2, ILK, NOM1, PABPC1, SPINT2, EIF6, EEF1B2, HDLBP, KHSRP, KRR1, EZR, KDELR2, RPL22L1, VAPA, RPS27L, THBS1, HNRNPC, DCXR, AURKB, NONO, FKBP2, PLK2, HNRNPH1, POLR1E, IFRD1, MAK16, FKBP10, BICD2, TAF1C, EEF1D, SMURF2, MYBBP1A, GID8, ADRM1, EPHA2, AP1G2, RTN4, CSNK1D, MLF2, UQCRQ, VPS37B, SERF2, EIF3B, COX16, STT3A, SAR1A, RPS20, ENC1, SMARCE1, ATP5F1C, RBBP7, FTH1, FASN, HIF1A, EIF3D, TUBA1B, ANKRD13D, SSR3, EMC9, ATXN2L, PSMC2, RSL24D1, GRINA, SAP30BP, RFWD3, RPL41, GPRC5A, PAWR, MET, SRSF3, UBE2G2, CHMP1A, ERRFI1, DDX21, CDK4, RPS16, RPL7L1, RPS12, OGT, NME1, ZBTB35, SMG5, SMAD5, CDC5L, CERS2, MRPS35, TOP2A, LRRC59, ACADVL, ZNF3, NUP153, RPS14, RUVBL2, SF3A2, CIRBP, CNIH1, MSANTD3, CLTC, SBNO2, PPIA, CCNA2, FBL, NIP7, CALB1, RPL26, CDCA8, BTF3, PSMD12, CALM3, SON, HDAC1, GSTK1, EIF1, DHX15, DSG4, CSNK1A1, PFKL, HARS1, PPAN, NUAK2, TGFBI, GSPT1, EIF3H, UBE2R2, MTA2, DNAJB6, DNTTIP2, YRDC, NEK7, PSMC3IP, XPNPEP1, SNRNP70, RPL21, UPP1, FBXO7, KLF5, USP8, SUPT7L, RBM3, ATP6V1D, RPL37A, GNB2, RPS15, PTP4A2, PSMC1, SDF2L1, SLC38A2, ACTG1, TUFT1, ZYX, CCT5, PWP2, PNN, RNF181, RPL3, PUF60, UBE2Q1, PAF1, CLPTM1L, BAZ1A, ANXA2, FXR1, EIF3F, CDK1, HGS, PSMD4, CANX, NAA40, PSMC5, RPS4Y1, PPRC1, HDGF, BUD31, THRAP3, MRPL55, TOMM34, ARHGDIA, CYBA, USP10, COMMD4, RAD23A, E4F1, PLAU, UQCRB, USF2, SUGP2, ADGRF1, RPS15A, AP3D1, TIMM23, POLR2I, RRM2, NDUFV3, ZNF384, RRP12, POM121C, SRSF1, DDX39A, S100A13, PTBP1, NUDT21, SNRPG, VDAC3, TJAP1, CDC37, CDK10, POLR1C, PSMB4, AKR1B1, MCM2, MRPS18A, BUD23, BAZ1B, EIF3G, TCP1, TARS1, FBXW5, SHC1, ELOB, TRIP10, CRKL, MBNL1, DKK1, XBP1, NDUFS7, DNAJA1, TJP2, AURKA, PPP2R2A, ANAPC5, IST1, RANBP1, HSP90B1, AKT1, EEF2, CLPP, TAF1D, LARP1, CCN1, MTG1, TNFAIP2, SRSF7, RPL35A, BZW2, CYCS, BAG1, PSMC4, SSRP1, SERP1, HSD17B10, PSMA2, SF3B3, DNAJC15, YBX3, CFL1, EPCAM, KRT18, AK2, COX4I1, YTHDF2, AP3M1, IPO7, CREB3, NABP2, SERBP1, ATP5MJ, DCTN1, YLPM1, GFUS, PSMA7, WDR74, SOD2, NMD3, PATL1, TMED9
